Paper: PMC10644772
Gene lists read by software from the paper's tables and supplementary files (Rummagene). Names were converted to human gene symbols, whatever the organism studied; row order is not kept.

Column: Table1.DOCX-4-ABCB7
Caption: Click here for additional data file
Genes (22): ANO3, ARX, ATP7B, CACNA1A, CYP27A1, DDHD2, EIF2B5, GALC, GLB1, ITPR1, L1CAM, NKX2-1, PDE8B, PIK3R5, PRKRA, RTN2, SLC19A3, SMPD1, SPTBN2, TH, TTPA, WDR81

Column: Table1.DOCX-4-ABCD1
Caption: Click here for additional data file
Genes (22): AP4B1, ASPA, B4GALNT1, CACNB4, CYP2U1, DLAT, EIF4G1, GAN, GNAL, KCNA1, MARS2, NOL3, PDHA1, PLA2G6, PRRT2, SACS, SLC1A3, SNCA, STUB1, THAP1, TUBB4A, WWOX

Column: Table1.DOCX-4-ABHD12
Caption: Click here for additional data file
Genes (22): AP4E1, ATCAY, BCKDHA, CCT5, CYP7B1, DLD, ERLIN2, GBA1, GOSR2, KCNC3, MECP2, NPC1, PDSS1, PLP1, PSEN1, SAMHD1, SLC25A15, SPAST, SUOX, TIMM8A, VAMP1, ZFYVE26

Column: Table1.DOCX-4-ACTB
Caption: Click here for additional data file
Genes (22): ADGRG1, AP4M1, ATL1, BCKDHB, CIZ1, DBT, DNMT1, FA2H, GBA2, KCNJ10, MMADHC, NPC2, PDSS2, PMM2, REEP1, SERAC1, SLC2A1, SPG11, SYNE1, TMEM67, VCP, ZFYVE27

Column: Table1.DOCX-4-ADCK3
Caption: Click here for additional data file
Genes (22): AP4S1, ATM, BSCL2, COQ2, DCAF17, EIF2B1, FBXO7, GCDH, GRM1, MRE11, NUP62, PDYN, PNKD, RNASEH2A, SETX, SLC30A10, SPART, TAF1, TOR1A, VLDLR, WASHC5, ZNF592

Column: Table1.DOCX-4-AFG3L2
Caption: Click here for additional data file
Genes (20): AP5Z1, ATP13A2, COQ9, DCTN1, EIF2B2, FGF14, GCH1, HEXB, KIF1A, MTHFR, OPA1, PEX10, PNPLA6, RNASEH2B, SGCE, SLC33A1, SPG21, TDP1, TREX1, VPS13A

Column: Table1.DOCX-4-ALDH3A2
Caption: Click here for additional data file
Genes (20): APTX, ATP1A3, CP, DDC, EIF2B3, FLVCR1, GFAP, HPRT1, KIF1C, MTPAP, PANK2, PEX7, POLG, RNASEH2C, SIL1, SLC52A2, SPG7, TECPR2, TTBK2, VPS37A

Column: Table1.DOCX-4-ANO10
Caption: Click here for additional data file
Genes (21): ARSA, ATP2B3, CA8, CSTB, DDHD1, EIF2B4, FTL, GJC2, HSPD1, KIF5A, NIPA1, PAX6, PHYH, PRKCG, RNF170, SLC16A2, SLC6A3, SPR, TGM6, TTC19, WDR45

Column: Table1.DOCX-5-Gene
Caption: Click here for additional data file
Genes (18): ARPC2, ARPC3, ARPC4, LAMP1, LAMP2, LAPTM4B, LAPTM5, RAB11A, RAB11B, RAB4A, RAB5A, RAB5C, SLC38A7, VCP, WASHC1, WASHC3, WASHC4, WASHC5
